Paper: PMC4446831 (part 1 of 2)
Source: Rummagene, which extracts columns of genes from supplementary tables. Genes are given as human symbols even where the study used another organism, and not in the table's order.

Column: 12920_2015_101_MOESM1_ESM.xlsx-SAM_SCCL_vs_Rest_Lund_data-SAM_two_class_unpaired_between_SCC-like_bladder_tumors_VS_rest
Genes (1060): ABCA4, ABCB9, ACAP1, ACAT1, ACER3, ACOT7, ACOT9, ACOX2, ACP5, ACTB, ACTN1, ACTR3, ACVR1, ADA, ADAM19, ADAMDEC1, ADAP2, ADCY3, ADM, ADORA2B, AEBP1, AFAP1, AFAP1L2, AGPAT4, AGPS, AHNAK, AHNAK2, AIF1, AIM2, AK4, AKR1B10, AKR1B15, ALDH1A1, ALDH1A3, ALDH2, ALOX5AP, AMD1, ANGPT1, ANGPTL2, ANLN, ANPEP, ANTXR2, ANXA1, ANXA2, ANXA2R, ANXA3, ANXA5, ANXA8L1, AOPEP, AP1S2, AP3S1, APCDD1L, APOBEC3A, APOE, AQP9, ARHGAP21, ARHGAP9, ARK2C, ARL2, ARPC1B, ARPC5L, ASAP1, ASF1B, ASPM, ATAD2, ATL2, ATL3, ATP1B3, ATP6V1B1, AUNIP, AURKA, AURKB, AXL, B2M, B3GNT5, BAG3, BBOX1, BCAT1, BCL2L12, BCL3, BEND6, BGN, BHLHE40, BICD2, BIK, BIN1, BIRC5, BLVRA, BPNT2, BTG3, BTK, BUB1, C12orf75, C1GALT1, C1QA, C1QB, C1QC, C1R, C1S, C1orf162, C1orf54, C5orf46, CALD1, CALHM6, CALML3, CALU, CAP2, CAPN2, CARD10, CASP1, CAV1, CAV2, CAVIN1, CAVIN3, CCDC102A, CCDC190, CCDC85C, CCL13, CCL18, CCL2, CCL20, CCL3, CCL3L1, CCL3L3, CCL4, CCL4L2, CCL5, CCL8, CCN1, CCN2, CCNA2, CCNB1, CCNB2, CCND3, CCNE2, CD14, CD163, CD2, CD247, CD248, CD300A, CD37, CD38, CD3D, CD44, CD47, CD48, CD52, CD53, CD6, CD68, CD69, CD7, CD70, CD74, CD82, CD83, CD86, CD8A, CD99, CDA, CDC20, CDC25B, CDC45, CDCA3, CDCA5, CDCA7, CDCA7L, CDCA8, CDH11, CDH13, CDH3, CDK1, CDK6, CDKN2D, CDKN3, CEACAM5, CEBPB, CENPA, CENPE, CENPF, CENPK, CENPL, CENPN, CENPW, CEP55, CERCAM, CERK, CES1, CFAP251, CFB, CFI, CHEK1, CHI3L2, CHLSN, CHN1, CHST15, CHST7, CIBAR1, CIP2A, CKAP2L, CKAP4, CKS1B, CKS2, CLC, CLCA2, CLCF1, CLDN1, CLDND1, CLEC11A, CLEC4A, CLIC4, CLIP3, CNFN, CNN3, CNTN1, CNTNAP2, COL10A1, COL15A1, COL16A1, COL17A1, COL1A1, COL1A2, COL3A1, COL4A1, COL4A2, COL5A1, COL5A2, COL6A1, COL6A2, COL6A3, COL7A1, COLEC12, COLGALT1, COPRS, CORO1A, CORO1C, COXFA4L3, CPA4, CPNE8, CPVL, CRIP1, CRNN, CRYAB, CSF1R, CSF2, CSF3R, CSRP2, CST7, CSTA, CTHRC1, CTSB, CTSC, CTSK, CTSL, CTSV, CTSZ, CUEDC1, CX3CL1, CXCL1, CXCL10, CXCL11, CXCL13, CXCL16, CXCL2, CXCL5, CXCL6, CXCL8, CXCL9, CYBB, CYBRD1, CYP26B1, CYRIB, CYTIP, DCBLD1, DCBLD2, DCN, DDIT4, DDX60, DEFB1, DEFB103A, DEFB4A, DEGS1, DEK, DENND2C, DESI1, DHRS9, DIO2, DLGAP5, DNAJB11, DNASE1L3, DNLZ, DNMT1, DOCK10, DOCK11, DOCK2, DPH3, DPP4, DPYD, DPYSL2, DPYSL3, DSC2, DSE, DSG3, DTL, DUSP10, DUSP14, E2F2, E2F7, EBP, ECE2, ECM1, ECT2, EDNRA, EFEMP1, EFNB2, EGFR, EGR2, EHD1, EHD2, ELL2, ELOVL4, ELOVL5, EMILIN1, EMP1, EMP3, ENTPD1, EPSTI1, ETV5, EVA1A, EVA1C, EXOG, EXT1, EZH2, F12, F3, FAM216A, FAM3C, FAM43A, FANCE, FANCI, FAP, FAT2, FBN2, FBXO32, FBXO6, FCER1G, FCGR2A, FCGR3B, FCN1, FEN1, FERMT2, FFAR2, FGFBP1, FGL2, FHOD1, FJX1, FKBP11, FLNC, FNDC1, FOSL1, FOXD1, FOXM1, FPR1, FPR3, FRMD6, FSCN1, FSTL1, FSTL3, FXYD5, FZD2, G0S2, G6PD, GABRP, GAL, GAS1, GAS6, GBP1, GBP4, GBP5, GBP6, GCLM, GCNT3, GFPT2, GGH, GIMAP4, GJB2, GLIPR1, GLIPR2, GLT8D2, GMPS, GNA15, GNG4, GNLY, GPCPD1, GPR183, GPR34, GPR37, GPR65, GPR68, GPR87, GPSM1, GPSM2, GPX8, GRAMD4, GREM1, GSDMC, GUCY1A1, GYPC, GZMA, GZMB, GZMH, GZMK, HACD1, HAPLN3, HAT1, HBEGF, HCAR2, HCAR3, HCST, HELZ2, HES2, HFE, HIF1A, HJURP, HLA-A, HLA-B, HLA-DMB, HLA-DOB, HLA-DPA1, HLA-DQA1, HLA-DRA, HLA-DRB4, HLA-E, HLA-F, HLA-G, HMGB2, HMMR, HMOX1, HOMER2, HOXC8, HOXD10, HOXD11, HPCAL1, HPSE, HROB, HS3ST3A1, HSPA12A, HSPA4L, HTRA1, ICOS, IDO1, IER3, IER5, IFI16, IFI27, IFI27L2, IFI30, IFI35, IFI44, IFI44L, IFI6, IFIH1, IFIT1, IFIT2, IFIT3, IFITM1, IFITM2, IFITM3, IFNG, IFRD1, IGF2BP2, IGF2BP3, IGFBP6, IGFL2, IGSF6, IL13RA1, IL13RA2, IL18R1, IL1B, IL1R2, IL1RAP, IL20RB, IL24, IL32, IL36G, IL4R, IL6, IL7R, IMPA2, IRAK3, IRF1, IRF7, IRF8, IRX3, ISG15, ISG20, ISLR, ITGA5, ITGAV, ITGAX, ITGB2, ITGB5, ITPKA, ITPR3, ITPRID2, ITPRIP, JAG1, JAML, JAZF1, KANK4, KCNJ2, KCNMB1, KCTD15, KDELR2, KDELR3, KIF11, KIF14, KIF18A, KIF20A, KIF2C, KIF4A, KIFC1, KITLG, KLHL5, KLK10, KLK12, KLK5, KLK7, KPNA3, KRT14, KRT16, KRT17, KRT34, KRT5, KRT6A, KRT6B, KRT6C, KRT81, KRT86, KRTDAP, KYNU, LAG3, LAIR2, LAMA3, LAMA4, LAMB3, LAMC2, LAMP2, LAMP3, LAP3, LAPTM5, LAYN, LCE3D, LCN2, LCP1, LDHA, LDLR, LEMD1, LGALS1, LGALS7, LILRA5, LILRB3, LILRB4, LIPG, LIX1L, LMCD1, LMF2, LMNB1, LMNB2, LOX, LRFN4, LRIG1, LRIG3, LRRC75B, LRRC8A, LST1, LTB, LTB4R, LUM, LY6E, LY86, LY96, LYL1, LYLDT1, LYN, LYNX1, LYZ, MAD2L1, MAD2L2, MAF, MAFA, MAFB, MALL, MAMDC2, MAP7D1, MARCO, MATCAP2, MBOAT2, MCEMP1, MCL1, MCM10, MCOLN2, MCTP1, MCTS1, MCUB, ME1, MELK, MET, MFAP2, MFAP5, MFGE8, MLF1, MLLT11, MMD, MME, MMP1, MMP10, MMP11, MMP12, MMP13, MMP25, MMP3, MMP9, MND1, MOB3B, MPP1, MRPS17, MS4A6A, MSANTD3, MSLN, MSN, MT1A, MT1E, MT1F, MT1G, MT1H, MT1M, MT1X, MT2A, MTHFD2, MUC16, MX1, MYADM, MYC, MYLK, MYO10, MYO1B, MYO1G, MYO5A, NAB1, NABP1, NAMPT, NCAPG, NCAPG2, NCEH1, NCF1, NCK1, NCOA7, NDC80, NDE1, NEK2, NETO2, NFIL3, NHERF1, NIBAN1, NIBAN2, NID2, NINJ1, NINJ2, NKG7, NMI, NMT2, NMU, NNMT, NOCT, NOD2, NOX4, NPC1, NQO2, NRCAM, NREP, NRP1, NT5E, NUAK1, NUCB2, NUDT11, NUF2, NUP62CL, NUSAP1, NXN, OASL, OAT, OIP5, OLFM1, OLFM4, OLFML2B, OSM, OSMR, P4HA2, PALLD, PAM, PAPPA, PAQR4, PARP12, PARP14, PARP9, PARVG, PBK, PCDH7, PCLAF, PCOLCE, PCOLCE2, PDE4B, PDGFC, PDGFRB, PDLIM3, PDP1, PDPN, PDXP, PDZK1IP1, PECR, PFKFB3, PGM1, PGM2L1, PHACTR1, PHLDA1, PHLDB2, PI3, PIK3AP1, PIM2, PITX1, PLA2G4C, PLA2G7, PLAAT4, PLAT, PLAU, PLAUR, PLEK, PLEKHA4, PLEKHO1, PLK4, PLOD1, PLOD2, PLP2, PLS3, PLSCR4, PLXDC2, PLXNA1, PMAIP1, PMEPA1, PNMA1, PNP, POGLUT3, POLA2, POLE2, POLQ, POSTN, PPP1R14C, PPP1R18, PPP2R2C, PRC1, PRDX4, PRELID3A, PRF1, PRICKLE1, PRKCQ, PRNP, PROK2, PRPS1, PRR11, PRRX2, PRSS8, PRTFDC1, PRXL2C, PSG6, PSMB7, PSMB9, PSME2, PSMG1, PSPH, PSTPIP2, PTHLH, PTK7, PTMS, PTPN12, PTTG1, PVR, PXDN, PYGB, RAB31, RAB32, RAB38, RAB3IL1, RAC2, RAMP1, RASAL3, RASGRP1, RBP1, RCN3, RFC3, RFC4, RGMA, RGS1, RGS10, RGS2, RGS20, RGS4, RHBDF2, RHCG, RHOC, RHOD, RIN2, RNASE1, RNASE6, RNASE7, RND3, RNF130, RNF145, RNF217, RNF24, ROR2, RRAS, RRAS2, RRM2, RSAD2, RSRC1, RTN4R, RTTN, RUMY1, RUMY4, RUNX3, RYR1, S100A10, S100A12, S100A16, S100A2, S100A3, S100A7, S100A7A, S100A8, S100A9, SAA1, SAA2, SAC3D1, SACK1A, SACK1D, SAMSN1, SAP30, SAT1, SBSN, SCEL, SEC61G, SELENOM, SERPINA1, SERPINA3, SERPINB1, SERPINB2, SERPINB3, SERPINB4, SERPINB5, SERPINB7, SERPINE1, SERPINE2, SERPINF1, SERTAD4, SFN, SFRP2, SGK1, SGO2, SH2B3, SH3BGRL3, SH3KBP1, SH3RF2, SHTN1, SIRPA, SLC12A8, SLC15A3, SLC16A10, SLC16A3, SLC1A3, SLC22A4, SLC25A43, SLC2A3, SLC2A5, SLC31A2, SLC35F2, SLC35G2, SLC39A14, SLC39A8, SLC41A2, SLC5A1, SLC7A1, SLC7A5, SLC7A7, SLCO1B3, SLCO2B1, SLFN11, SLPI, SMOX, SMS, SNAI2, SNCAIP, SNRPB, SNX10, SNX8, SOD2, SOX2, SOX7, SOX9, SP110, SPACA9, SPANXA2, SPANXB1, SPANXD, SPC25, SPDL1, SPHK1, SPIN4, SPP1, SPRED1, SPRR1B, SPRR2A, SPRR2D, SPRR2E, SPRR2F, SPRR2G, SPTSSA, SQOR, SRD5A1, SRGN, SRM, SRPX, SRXN1, STAB1, STAT1, STAT4, STC1, STC2, STEAP1, STIL, STOM, STX11, STX19, STX2, SUGCT, SULF1, SULF2, SUSD3, TAGLN, TAP1, TAP2, TARS1, TBC1D16, TBXAS1, TCF4, TDO2, TDRD7, TEAD2, TFPI2, TGFA, TGFB3, TGFBI, TGM1, TGM2, THBD, THBS1, THY1, TIMP1, TK1, TM4SF1, TMEM131L, TMEM132A, TMEM158, TMEM167A, TMEM171, TMEM176A, TMEM237, TMEM45A, TMEM71, TMPRSS11A, TMPRSS11B, TMPRSS11D, TNC, TNF, TNFAIP3, TNFAIP6, TNFRSF12A, TNFRSF1B, TNFRSF6B, TNFSF10, TNFSF13B, TOMM5, TOPBP1, TOX2, TPD52L1, TPM1, TPM2, TPST1, TPX2, TREM1, TRIB3, TRIM47, TRIP13, TROAP, TRPV2, TSPAN10, TSPAN4, TSPAN5, TTK, TTYH3, TUBA1A, TUBA1C, TUBA3D, TUBA4A, TUBB, TUBB2A, TUBB3, TUBB6, TXN, TXNRD1, TYMP, TYMS, TYROBP, UAP1, UBA6, UBAC1, UBD, UBE2C, UBE2L6, UBE2S, UBE2T, UBE2V2, UBLCP1, UCHL1, UCK2, USP13, VASN, VCAN, VIM, VSNL1, WARS1, WAS, WFDC3, WIPF1, WNT5B, WNT7A, XDH, XXYLT1, YBX3, YWHAH, YWHAQ, ZBED2, ZEB2, ZFAND2A, ZIC2, ZNF281, ZNF365, ZNF683, ZYX

Column: 12920_2015_101_MOESM1_ESM.xlsx-SAM_SCCL_vs_Rest_Lund_data-Unnamed_3
Genes (770): ABCA6, ABCC4, ABCD3, ABHD12, ABHD14A, ABHD14B, ABHD17C, ACAA1, ACACB, ACADM, ACADVL, ACER2, ACOT11, ACOX1, ACOX3, ACOXL, ACP6, ACSBG1, ACSL5, ACSM3, ACSS1, ACVR2A, ACY1, ADCY6, ADGRF1, ADGRG6, ADHFE1, ADIRF, AGR2, AHI1, AHR, AIG1, AKR1C2, ALDH1A2, ALDH1L1, ALDH4A1, ALDH5A1, ALDH6A1, ALKAL1, ALKBH7, ALOX5, AMACR, AMT, AMY2B, ANKRA2, ANKRD10, ANKRD50, ANKS1A, ANO6, ANXA10, ANXA11, ANXA9, AP1G2, APH1B, ARAP3, ARFGEF3, ARGLU1, ARHGAP10, ARHGAP32, ARHGEF6, ARL14, ARSD, ASB13, ASCC2, ATF7IP2, ATOH8, ATOSA, ATP1A4, ATP2C2, ATP6V0E2, ATP8B1, B3GALNT1, B3GALT4, B4GALT4, BAMBI, BANK1, BAZ2B, BCAS1, BCAT2, BCKDHB, BEX4, BHLHE41, BHMT, BICDL2, BLCAP, BMP3, BORCS7, BPHL, BRK1, BTBD16, BTC, BTG2, C1orf115, C1orf116, C2orf15, C3orf70, CA4, CAB39L, CACNA1I, CACNB3, CADPS2, CAMK2G, CAMK2N1, CAPN13, CAPN5, CAPN8, CAPN9, CAPS, CARD11, CASQ1, CAT, CBLC, CBR4, CBX7, CCNG2, CCNO, CD2AP, CDC14B, CDC42EP5, CDC50B, CDH1, CDH26, CDK5RAP3, CDR2, CEBPA, CEMIP2, CENATAC, CES4A, CFAP68, CGN, CHN2, CIRBP, CLCA4, CLDN23, CLEC14A, CLN3, CMYA5, CNDP2, CNGA1, CNTN3, COBLL1, COL9A2, COQ8A, CRACDL, CRACR2B, CRB3, CREB3L2, CRH, CRYL1, CTSE, CTSH, CXADR, CXXC1, CYB5A, CYB5D2, CYFIP2, CYP1A1, CYP2J2, CYP3A5, CYP4B1, CYP4F12, CYP4F22, CYP4F8, CYSTM1, DACH2, DAG1, DAP, DAPK1, DCXR, DDAH1, DECR1, DEGS2, DENND2D, DEPTOR, DGAT2, DGKA, DGKQ, DHRS11, DHRS2, DISP1, DNAJA4, DNM2, DPM3, DUSP16, DUSP2, E2F5, ECH1, ECHDC2, ECHS1, EDARADD, EEF1A2, EIF3L, EIF4B, EIF4EBP2, ELAPOR2, ELF3, ELF5, ELOVL6, EMX2, ENGASE, ENPP4, ENPP5, ENTPD3, EPHB6, EPN3, EPS8, ERBB3, ERCC5, ERICH5, ERN2, ERP27, ESYT1, EVPL, FAAH, FABP4, FABP6, FAM117B, FAM13A, FAM13B, FAM149A, FAM170B, FAM174B, FAM219B, FAM221A, FAM234B, FAM3B, FAM3D, FASN, FBLN1, FBP1, FCRLB, FDFT1, FGD3, FGD5, FGFR3, FGGY, FIG4, FOXA1, FOXO4, FOXQ1, FRAT2, FRMD3, FRY, FRZB, FUCA1, FUT9, FXYD3, FXYD4, FZD3, GALM, GALNTL6, GAREM1, GARIN5A, GARNL3, GATA2, GATA3, GATM, GCLC, GDE1, GDF15, GDPD3, GGT6, GKN1, GLB1L2, GNL3, GOLPH3L, GOLT1A, GOT2, GPD1L, GPR15LG, GPRC5C, GPX2, GRAMD1C, GRAMD2B, GRHL3, GSDMB, GSTK1, GSTO2, H3-3B, HADH, HCN3, HENMT1, HES1, HID1, HIGD2A, HMGCS2, HNF1B, HNMT, HNRNPU, HOOK1, HOXA5, HOXB3, HOXB4, HOXB5, HOXB7, HOXB8, HPGD, HS6ST2, HSD17B14, HSD17B2, HSD17B4, ICA1, ID1, ID2, ID3, ID4, IDH1, IDUA, IFT140, IGFBP3, IGIP, IGSF5, IL20RA, IL9R, IMMP2L, IMPDH2, INA, INAVA, IP6K2, IRAG2, ISOC1, ITFG2, ITLN1, ITM2C, IVD, JMJD7-PLA2G4B, KANK1, KCNH4, KCNJ15, KCNN4, KIF13B, KIFC2, KLF5, KLHDC9, KLHL24, KLHL3, KRT12, KRT19, KRT20, KRT7, KRT8, KRTAP5-2, LARGE1, LCOR, LDAF1, LEAP2, LETMD1, LIMCH1, LMBRD1, LPCAT4, LRATD2, LRBA, LRMDA, LRRC49, LYPD6, LYPD6B, MACROD1, MACROH2A2, MAN1C1, MAN2C1, MANSC1, MAOA, MAP3K5, MAP4K3, MAP7, MARCKSL1, MBOAT7, MCCC1, MECOM, METAP1, MGAT1, MGMT, MGST1, MGST2, MINDY2, MLLT6, MMEL1, MOAP1, MRPS25, MSH3, MST1, MSX2, MTARC1, MTMR4, MTURN, MYCN, MYL5, MYLIP, MYO5C, N4BP2L2, NADSYN1, NARF, NDFIP2, NDRG2, NECTIN4, NEDD4L, NHERF4, NHSL3, NIPAL1, NIPAL4, NIPSNAP1, NISCH, NKTR, NLGN4X, NOSTRIN, NOXA1, NPAS2, NPEPL1, NR1H3, NR2F6, NRG4, NSG1, NSUN6, NSUN7, NT5C2, NTAN1, ONECUT2, OR13A1, ORMDL3, OSBPL2, OSR1, OVGP1, OVOL1, OVOL2, OXR1, P4HTM, PABPC1, PABPC4, PACSIN1, PADI3, PAFAH1B3, PALM3, PAN2, PAQR7, PAQR8, PARM1, PARP4, PCBD1, PCCA, PCED1B, PCGF2, PCMTD1, PCMTD2, PDCD6IP, PDE7B, PDE9A, PDIK1L, PEBP1, PEPD, PEX11A, PEX11B, PGAP1, PGAP3, PGCKA1, PHGR1, PHLPP1, PHYH, PIERCE1, PIGF, PIK3C2B, PIK3IP1, PIM1, PKHD1, PKIA, PLA2G10, PLA2G2A, PLA2G2F, PLA2G4F, PLBD1, PLCD1, PLCD3, PLCE1, PLCXD1, PLEKHA6, PLEKHG1, PLEKHG6, PLEKHH1, PLEKHH3, PLIN4, PLLP, PLPP1, PLS1, PLXNB1, PMEL, PNCK, PNPLA2, PODXL2, POGK, PPARG, PPARGC1B, PPDPF, PPFIBP2, PPM1H, PPM1N, PPOX, PPP1R3C, PPP1R9A, PPP2R2B, PRKD1, PROM1, PRR15L, PRRG2, PRXL2A, PSCA, PTCHD1, PTP4A2, PTPRM, PTPRR, PTRHD1, PYROXD2, RAB11A, RAB11FIP1, RAB11FIP4, RAB15, RAB17, RAB25, RAB40B, RADX, RAI1, RALBP1, RALGPS1, RAP1GAP, RAPGEFL1, RASEF, RASSF7, RBL2, RBM5, RBM6, REEP5, REEP6, RERE, RGS16, RGS5, RHOBTB2, RHOQ, RIPPLY3, RNASET2, RNF128, RNF19A, RPRM, RXRA, S100A4, S100P, SALL2, SAP18, SASH1, SAXO5, SBK1, SCAMP5, SCAP, SCCPDH, SCIN, SCNN1B, SCNN1G, SCUBE2, SECISBP2, SELENBP1, SEMA3F, SEMA5A, SEMA6A, SERINC2, SERP2, SESN1, SGPL1, SGSM2, SH2B1, SH3GL2, SH3GLB2, SH3YL1, SHROOM1, SIDT1, SKAP1, SLAIN1, SLC14A1, SLC20A1, SLC22A17, SLC22A5, SLC23A2, SLC24A1, SLC25A10, SLC25A35, SLC27A2, SLC29A3, SLC30A2, SLC35A1, SLC37A1, SLC44A2, SLC44A3, SLC44A4, SLC45A3, SLC5A7, SLC7A4, SLC9A1, SLC9A2, SLIT3, SLITRK6, SMAD3, SMAD6, SMIM14, SNAP91, SNCG, SNRPN, SNX31, SORL1, SOWAHA, SOX4, SPAG16, SPAG4, SPATA20, SPCS1, SPG11, SPHK2, SPINK1, SPINK4, SPINT2, SPIRE2, SPOCD1, SPRED2, SPTLC3, SPTSSB, SRSF5, SSH3, ST3GAL1, ST3GAL4, ST3GAL5, STK32A, STK38, STK39, STN1, STOX2, SUCLG2, SULT2A1, SUMF1, SUOX, SYNE4, SYNGR1, SYT17, SYT8, SYTL1, SYTL4, TACC1, TACC2, TAF15, TAMM41, TBC1D8, TBC1D9, TBCK, TBX2, TBX3, TESC, TGFBR3, TH, THEM6, TIAM1, TIGD2, TJP3, TLE2, TLE5, TLE6, TM7SF2, TMBIM1, TMC7, TMED4, TMEM125, TMEM134, TMEM135, TMEM139, TMEM144, TMEM154, TMEM163, TMEM178A, TMEM181, TMEM184A, TMEM205, TMEM217, TMEM47, TMEM51, TMEM54, TMEM62, TMEM63A, TMEM64, TMEM94, TMEM97, TMPRSS2, TMT1A, TNFRSF21, TNNC1, TNNI2, TOB1, TOLLIP, TOP2B, TOX3, TP53INP1, TP53RK, TRAK1, TRAPPC6A, TRIM2, TRIM24, TRIM8, TRIT1, TRNP1, TRPM4, TSPAN12, TSPAN15, TSPAN31, TSPAN6, TSPAN8, TST, TTC8, TTR, TUFT1, TWF2, TXK, TXNIP, UBL3, UCP2, UFC1, UGGT2, UGT1A1, UGT2B7, UPK1B, UPK2, UPK3A, UPK3B, USP3, USP47, USP7, UST, VGLL1, VILL, VIPR1, VSIG2, VWA5A, WDR48, WDR6, WEE1, WFS1, WWC1, XPC, YBEY, YPEL3, YPEL5, ZBTB20, ZBTB7C, ZC3H12B, ZFHX3, ZMIZ1, ZMYND12, ZMYND8, ZNF165, ZNF211, ZNF219, ZNF254, ZNF296, ZNF329, ZNF33B, ZNF439, ZNF502, ZNF552, ZNF559, ZNF573, ZNF626, ZNF681, ZNF692, ZNF816, ZNF827, ZNF83, ZSCAN16, ZSCAN4, ZSCAN9

Column: 12920_2015_101_MOESM1_ESM.xlsx-SAM_SCCL_vs_Rest_TCGA_Bladder-Unnamed_3
Genes (1839): AADAT, ABAT, ABCA10, ABCA6, ABCA9, ABCB1, ABCC10, ABCC3, ABCC4, ABCD3, ABHD11, ABHD12, ABHD14A, ABHD14B, ABHD5, ACAA1, ACAD8, ACADS, ACADSB, ACADVL, ACBD4, ACCS, ACER2, ACOT11, ACOX1, ACOX3, ACOXL, ACP6, ACRBP, ACSBG1, ACSF2, ACSL5, ACSM1, ACSM3, ACSM6, ACSS1, ACTL10, ACTR3C, ACVR2A, ACVR2B, ACYP2, ADAD2, ADAMTS13, ADAMTSL2, ADAP1, ADCY6, ADGRF1, ADH6, ADHFE1, ADIRF, ADM5, AFF1, AGAP3, AGAP4, AGAP5, AGAP6, AGBL2, AGER, AGR2, AGT, AHR, AIFM3, AIG1, AIP, AK9, AKAP17A, AKAP8, AKAP8L, AKR1A1, ALAS1, ALDH1A2, ALDH1L1, ALDH4A1, ALDH5A1, ALKAL1, ALKBH6, ALKBH7, ALOX15, ALOX5, ALPK3, AMACR, AMIGO2, AMIGO3, AMT, AMY2B, ANAPC4, ANGPT2, ANKAR, ANKDD1A, ANKMY1, ANKMY2, ANKRD10, ANKRD13D, ANKRD23, ANKRD46, ANKS3, ANO10, ANTKMT, ANXA10, ANXA9, AOC2, AP1B1, AP1G2, AP1M2, APH1B, APOBEC3D, APOBEC3F, APOL4, AQP1, AQP12B, AQP7, ARAP3, ARFGEF1, ARFGEF3, ARGLU1, ARHGAP10, ARHGAP12, ARHGAP23, ARHGAP27, ARHGAP6, ARHGDIB, ARHGEF10L, ARL14, ARMC7, ARMCX3, ARPC3, ARRB1, ARRDC1, ARSD, ARSG, ARVCF, ASAH1, ASB12, ASB16, ASCC2, ASCL2, ASPSCR1, ASTL, ASTN2, ATAD3C, ATAT1, ATF7IP2, ATG16L2, ATG4B, ATG4D, ATOH8, ATOSA, ATP13A1, ATP1A4, ATP2A3, ATP5MC2, ATP5ME, ATP6AP1, ATP6V0E2, ATP8B1, ATP9B, ATXN7L2, AZGP1, B3GALNT1, B3GAT1, B3GNT3, B4GALT4, B9D2, BAIAP3, BAMBI, BANK1, BATF, BBC3, BBLN, BCAM, BCAS1, BCAS3, BCAT2, BCKDHB, BCL2L14, BCL6, BCLAF3, BCOR, BDH1, BDH2, BEND5, BEX4, BHLHE41, BHMT, BICDL2, BICRA, BID, BKGD, BLOC1S1, BMP3, BMP4, BMP5, BOLA1, BRICD5, BSPRY, BTBD16, BTBD8, BTG2, BTNL9, C10orf105, C11orf52, C11orf71, C18orf32, C19orf18, C19orf25, C19orf53, C19orf73, C1orf116, C1orf159, C1orf56, C20orf96, C2CD2, C2orf15, C2orf66, C2orf81, C3orf62, C6orf163, C9orf152, CA4, CAB39L, CABIN1, CABP4, CACFD1, CACNA1D, CACNA1I, CACNB1, CACNB3, CAMK2N1, CAMKMT, CAMSAP3, CAPN10, CAPN13, CAPN5, CAPN8, CAPN9, CAPS, CARD11, CASP6, CASP9, CASQ1, CAT, CATSPER2, CATSPERB, CBR4, CBX7, CBY1, CBY2, CC2D1A, CCDC106, CCDC12, CCDC125, CCDC146, CCDC157, CCDC159, CCDC160, CCDC169, CCDC174, CCDC183, CCDC191, CCDC198, CCDC24, CCDC32, CCDC57, CCDC61, CCDC7, CCL15, CCNG1, CCNG2, CCNL2, CCNO, CCNT2, CCR7, CCSER1, CCT6B, CD2AP, CD46, CD63, CD96, CDH23, CDH26, CDK3, CDK5RAP3, CDPF1, CDR2, CDX2, CEBPA, CECR2, CELF6, CEMIP2, CEMP1, CENATAC, CEP290, CES4A, CFAP119, CFAP184, CFAP410, CFAP44, CFAP53, CFAP69, CGN, CHAD, CHADL, CHD3, CHD6, CHKA, CHMP2A, CHN2, CIAO3, CIMAP3, CIRBP, CISD3, CLASRP, CLDN15, CLDN23, CLDN4, CLEC14A, CLHC1, CLK3, CLN3, CLSTN3, CLVS1, CMTM7, CMYA5, CNGA1, CNGB3, CNKSR1, CNOT11, CNTD1, CNTN3, COA5, COL6A5, COLQ, COMMD7, COMT, COP1, CORO1B, CORT, COX14, COX4I2, COX5B, COX6A1, COX6B1, COX7C, CPAMD8, CPT1B, CPTP, CRACDL, CRACR2B, CRB3, CRBN, CREB3L4, CRELD1, CRH, CRISP3, CROT, CRTAC1, CRYGS, CRYL1, CRYM, CRYZL1, CSAD, CST3, CSTPP1, CTF1, CTPS2, CTSE, CTSH, CXXC1, CYB561D2, CYB5A, CYB5D2, CYFIP2, CYP1A1, CYP20A1, CYP2C8, CYP2C9, CYP2J2, CYP3A5, CYP3A7, CYP4B1, CYP4F12, CYP4F22, CYP4F8, CYP4V2, CYSTM1, CYTH2, D2HGDH, DAB1, DAP, DAPK1, DCAKD, DCDC2, DCXR, DDAH1, DDX17, DECR1, DECR2, DEGS2, DELE1, DENND2D, DENND6B, DEPDC5, DEPTOR, DGAT1, DGAT2, DHRS11, DHRS13, DHRS2, DHX34, DIP2A, DISP1, DKK4, DLEC1, DLL4, DNAH1, DNAJA4, DNAJC16, DNAJC28, DNAJC4, DNAL4, DNASE1L2, DNM2, DNMBP, DOCK3, DOCK6, DOCK8, DOK7, DPEP2, DPM3, DPP7, DRC10, DRICH1, DTX4, DUS1L, DUSP2, DUSP28, DYNLRB2, DYRK1B, DZANK1, E4F1, ECHDC2, ECHS1, ECI1, EDNRB, EEF1A2, EFCAB13, EFCC1, EFHC1, EGFL8, EHD3, EIF2AK3, ELF3, ELF5, ELMOD3, ELOVL1, ELOVL6, EMCN, EMID1, EML6, EMX2, ENGASE, ENPP4, ENPP5, ENTPD3, ENTREP2, EPB41, EPB41L1, EPB41L4A, EPHB6, EPM2AIP1, EPN3, EPOR, EPS8, EPS8L3, ERBB2, ERBB3, ERICH5, ERMARD, ERN2, ERP27, ESAM, ESM1, ESR2, ESRP2, ETV2, EVPL, EVPLL, EVX1, EXOC3L2, EXOC7, EXOG, FA2H, FAAH, FABP6, FAM110D, FAM13A, FAM13B, FAM149A, FAM156A, FAM162A, FAM162B, FAM167B, FAM174B, FAM193B, FAM209A, FAM219B, FAM221A, FAM221B, FAM234B, FAM3B, FAM3D, FAM47E, FARP1, FARP2, FBLL1, FBLN1, FBP1, FBRS, FBRSL1, FBXL12, FBXO16, FBXO24, FCHO1, FCHSD1, FCRLB, FCSK, FDFT1, FES, FGD3, FGD5, FGFBP3, FHIT, FIG4, FITM1, FKBP2, FLOT2, FMO5, FN3K, FNBP1L, FNDC11, FOXA1, FOXD4, FOXD4L1, FOXD4L6, FOXH1, FOXJ1, FOXO4, FOXQ1, FRAT1, FREM1, FREM2, FRY, FRZB, FSTL4, FUCA1, FUT9, FUZ, FXYD4, G6PC3, GABBR2, GAK, GALE, GALM, GAREM1, GARIN1A, GARIN5A, GARNL3, GAS2, GASK1A, GATA2, GATA3, GATAD1, GBA2, GCAT, GCNA, GCNT4, GCNT7, GCOM1, GDA, GDE1, GDF15, GDF7, GDF9, GDPD1, GDPD2, GDPD3, GDPGP1, GEMIN7, GEMIN8, GET4, GGA1, GGT6, GGT7, GHDC, GJB1, GLB1L2, GLI4, GLOD5, GLS2, GLT8D1, GMIP, GNAS, GNL3, GOLGA6L10, GOLGA6L9, GOLGA8A, GOLGA8B, GOLPH3L, GOLT1A, GORASP1, GPAT4, GPATCH1, GPC3, GPD1L, GPLD1, GPR108, GPR15LG, GPR160, GPRC5C, GPT2, GPX2, GRAMD1C, GRAMD2B, GRHL3, GRID2IP, GSDMB, GSTK1, GSTM2, GSTM4, GTF2IRD2, GTF2IRD2B, GUCA2A, GYG2, H2AJ, H3-3A, HACL2, HADH, HAGH, HAPLN1, HAVCR1, HCAR1, HCN3, HDAC10, HDAC11, HDDC3, HDHD3, HEMK1, HEMK2, HES1, HEXD, HEXIM1, HEXIM2, HID1, HIGD1B, HIGD2A, HIP1R, HMGCL, HMGCS2, HNF1B, HNMT, HOMEZ, HOXA13, HOXB3, HOXB4, HOXB5, HOXB6, HOXB7, HOXB8, HPGD, HRC, HS3ST5, HS3ST6, HS6ST3, HSD11B1L, HSD17B11, HSD17B14, HSD17B2, HSD17B4, HSDL2, HSFY2, HSH2D, HYKK, ICA1, ID1, ID2, ID3, ID4, IDH1, IDUA, IFT140, IFT20, IFT27, IGF2, IGFBP3, IGSF22, IGSF5, IHH, IKBKB, IKZF2, IKZF4, IL17D, IL9R, ILDR1, INA, INPP4A, INPP5A, INPP5J, INSR, INTS3, INTS6L, IP6K2, IQCN, IQSEC3, IRAG2, IRF5, ISYNA1, ITGA8, ITIH5, ITLN1, ITM2C, IVD, IYD, JMJD7-PLA2G4B, JUND, KANK1, KANK3, KAT2A, KAT2B, KATNIP, KCNAB3, KCNC3, KCNG1, KCNH4, KCNJ15, KCNK5, KCNN4, KCNQ1, KIF13B, KIF5C, KIF7, KIF9, KIFC2, KISS1, KLC4, KLF15, KLHDC7A, KLHDC9, KLHL24, KLHL3, KLHL31, KRABD5, KRT12, KRT18, KRT19, KRT20, KRT7, KRT8, KRTAP5-10, KRTAP5-7, KRTAP5-8, KRTAP5-9, KRTCAP2, KSR2, L3MBTL1, LAMTOR4, LARGE1, LDAF1, LEAP2, LEKR1, LENG8, LENG9, LETMD1, LGALS4, LIAT1, LIMCH1, LIMD1, LIN7A, LIN7B, LIPC, LIPE, LIPT1, LLGL2, LMBR1L, LMBRD1, LMF1, LMNTD2, LMO2, LNX1, LOC391322, LOC728743, LPAR2, LPCAT3, LPIN3, LRATD1, LRBA, LRCH4, LRFN2, LRGUK, LRIT3, LRMDA, LRP5, LRRC14, LRRC18, LRRC27, LRRC37A, LRRIQ4, LUC7L, LUC7L3, LY6G5C, LYPD6, LYPD6B, LYRM1, LYRM9, MACO1, MACROD1, MAFF, MAGI1, MAGIX, MAL, MAML3, MAN1C1, MAN2A2, MAN2C1, MANSC1, MAOA, MAP1S, MAP4K3, MAPK10, MAPK8IP3, MATCAP1, MBOAT7, MBTD1, MCCC1, MCCC2, MCF2L, MCRIP2, ME3, MECOM, MED16, MED25, MERTK, METTL26, MEX3A, MFAP3L, MFSD6L, MGAT1, MGAT4A, MGMT, MGRN1, MGST2, MID1, MIEN1, MIER2, MIGA2, MINDY1, MKRN1, MLPH, MMEL1, MMP15, MMP19, MMP24, MMRN2, MOCS1, MOGAT2, MPND, MPPED2, MPST, MRNIP, MROH7, MRPL27, MRPL34, MRPS25, MRPS26, MSANTD2, MSI2, MSMB, MST1, MSX2, MTCL1, MTERF2, MTFR1L, MTIF3, MTMR14, MTRF1, MTUS2, MUC2, MUC20, MUSTN1, MVB12B, MYBPC1, MYCL, MYCN, MYH14, MYL11, MYL5, MYLIP, MYO15B, MYO5B, MZF1, NAALADL2, NADSYN1, NAGA, NANOS3, NAPA, NAPSA, NARF, NAT1, NAT9, NAXD, NCKAP5L, NDRG2, NDUFA1, NDUFA13, NDUFA2, NDUFA3, NDUFA7, NDUFAF3, NDUFB7, NDUFV3, NECAB3, NECTIN4, NEDD4L, NEIL1, NEK10, NEK8, NELFA, NFKBID, NFRKB, NGLY1, NHERF4, NHLRC3, NHSL3, NICN1, NISCH, NKTR, NLK, NLRP9, NME4, NME5, NME9, NOL4L, NOP53, NOSTRIN, NPAS2, NPDC1, NPEPL1, NPFF, NPIPB3, NPRL2, NPTXR, NR1H3, NR1H4, NR1I3, NR2F2, NR2F6, NRIP2, NRN1L, NRXN3, NSUN6, NSUN7, NT5C2, NTAN1, NUDT13, NUDT16L1, NUDT4, NUMA1, NYNRIN, OCEL1, ODAD4, ODF4, OFD1, OGT, OR10H1, OR10H2, OR13A1, OR1Q1, OR5M11, ORMDL3, OSBPL2, OSBPL7, OSR1, OST4, OTUD3, OVGP1, OVOL1, OXLD1, OXSM, P2RY11, P4HTM, PABPC1, PABPC1L, PABPC3, PACRG, PACSIN1, PADI3, PAFAH1B3, PAFAH2, PAG1, PALM3, PAMR1, PAN2, PAQR6, PAQR7, PAQR8, PARD6A, PARD6B, PARM1, PARP16, PATZ1, PAXBP1, PBLD, PBOV1, PBX4, PBXIP1, PCBD1, PCDH1, PCED1A, PCED1B, PCF11, PCGF2, PCGF3, PCK2, PCMTD1, PCMTD2, PCP2, PCP4L1, PCSK4, PCYOX1L, PCYT2, PDE10A, PDE4C, PDE7B, PDE8A, PDE9A, PDGFD, PDK4, PEBP1, PERM1, PEX11A, PEX11G, PEX39, PFDN5, PFKL, PGAP3, PGAP6, PGBD2, PGBDF, PGCKA1, PGPEP1, PHF12, PHGR1, PHKA2, PHLDB3, PHLPP1, PHYH, PHYKPL, PICK1, PIERCE1, PIGQ, PIGZ, PIK3C2B, PIK3IP1, PILRB, PKD1L1, PKHD1, PKIA, PKN1, PLA2G10, PLA2G2F, PLA2G4F, PLA2G6, PLCD1, PLCD3, PLCE1, PLCH1, PLEKHA6, PLEKHA7, PLEKHB1, PLEKHG1, PLEKHG6, PLEKHH1, PLEKHH3, PLIN4, PLIN5, PLLP, PLPP1, PLPP5, PLS1, PLXNB1, PLXNB2, PM20D1, PMEL, PNCK, PNKD, PNMT, PNPLA2, PNRC2, PODXL2, POF1B, POGK, POGZ, POLI, POLRMT, POU2AF3, POU5F1, POU5F1B, PPARG, PPCDC, PPDPF, PPFIBP2, PPIL2, PPIL6, PPM1H, PPM1N, PPOX, PPP1R14D, PPP1R16A, PPP1R1B, PPP1R36, PPP1R3C, PPP1R3E, PPP1R3G, PPP1R9A, PPP2R2B, PPP2R2D, PRAP1, PRDM2, PRICKLE4, PRKCD, PRKCZ, PRR13, PRR15, PRR15L, PRR22, PRR29, PRRG2, PRRT1, PRRT3, PRSS16, PRXL2A, PRXL2B, PSCA, PSD2, PSENEN, PTCHD1, PTGER4, PTK2, PTOV1, PTPN18, PTPN6, PTPRB, PTPRM, PTPRR, PTPRS, PTPRU, PTRHD1, PUSL1, PVALB, PWWP2B, PXYLP1, PYM1, PYROXD2, QPCTL, QSOX1, QTRT1, RAB11A, RAB11B, RAB11FIP1, RAB11FIP3, RAB11FIP4, RAB15, RAB17, RAB19, RAB20, RAB25, RAB3A, RAB40A, RAB40C, RABEP2, RAD9A, RADX, RALBP1, RALGAPA2, RALGPS1, RAMP2, RAP1GAP, RAPGEFL1, RASL10A, RASSF2, RASSF7, RBBP8NL, RBM11, RBM47, RBM5, RBM6, RBPMS, RECQL5, REEP6, REG4, REN, REPIN1, RERE, RETREG3, RFNG, RGL2, RGL3, RGPD4, RGPD6, RGS16, RGS5, RHBG, RHEX, RHOBTB2, RHOU, RHPN1, RIIAD1, RILP, RINL, RIPPLY3, RNASET2, RND1, RNF103, RNF128, RNF186, RNF19A, RNF207, RNF208, RNF215, RNFT2, RNPEPL1, RPH3AL, RPL14, RPL15, RPL19, RPL23A, RPL29, RPL32, RPL34, RPS19BP1, RPS6, RPS6KL1, RS1, RSAD1, RSKR, RSPH1, RSRP1, RUNDC1, RWDD2A, S100A4, S100A5, S100A6, S100P, SAFB2, SALL2, SAMD10, SAMD11, SAMD12, SAMD13, SARM1, SASH1, SAT2, SATB1, SAXO4, SAXO5, SBK1, SCAMP5, SCAND1, SCAP, SCCPDH, SCGB3A1, SCIN, SCN5A, SCNN1B, SCNN1G, SCRN2, SCUBE1, SCUBE2, SCX, SDK1, SEC31B, SELENBP1, SELENOK, SELENOO, SEMA3F, SEMA4G, SEMA5A, SEMA6A, SEPTIN8, SERF2, SERINC2, SERINC4, SETD4, SETMAR, SFI1, SFXN2, SGF29, SGK2, SGPL1, SGSH, SGSM1, SGSM2, SGSM3, SH2B1, SH2D4A, SH3BGRL2, SH3BP5, SH3GLB2, SH3YL1, SHANK2, SHH, SHISA5, SHROOM1, SHROOM4, SIDT1, SIGIRR, SIGLEC15, SIM2, SIRAL2, SIRT7, SKAP1, SLAIN1, SLC10A5, SLC13A3, SLC14A1, SLC16A5, SLC17A5, SLC19A2, SLC1A1, SLC1A7, SLC20A1, SLC22A17, SLC22A5, SLC23A2, SLC23A3, SLC25A1, SLC25A10, SLC25A29, SLC25A35, SLC25A38, SLC25A42, SLC26A1, SLC26A11, SLC26A5, SLC26A8, SLC27A2, SLC29A3, SLC2A10, SLC2A11, SLC2A6, SLC2A8, SLC30A2, SLC35E2B, SLC37A1, SLC37A4, SLC38A10, SLC38A4, SLC39A11, SLC41A3, SLC44A2, SLC44A3, SLC44A4, SLC45A2, SLC45A3, SLC5A7, SLC61A1, SLC67A2, SLC6A4, SLC7A4, SLC7A9, SLC9A1, SLC9A2, SLC9A4, SLIT3, SLITRK6, SMAD6, SMARCC2, SMARCE1, SMDT1, SMIM11, SMIM19, SMPD2, SMUG1, SNAP91, SNCG, SNORC, SNRNP35, SNRPN, SNTG1, SNX14, SNX21, SNX31, SORL1, SP6, SPACA6, SPAG17, SPAG4, SPATA17, SPATA20, SPATA2L, SPATA6, SPATA6L, SPCS1, SPDYA, SPG7, SPHK2, SPIN3, SPINK1, SPINK4, SPIRE2, SPMIP4, SPNS2, SPOCD1, SPPL2B, SPRED2, SPRN, SPSB3, SPTBN5, SPTSSB, SRARP, SRC, SRCIN1, SRMS, SRRM5, SRSF5, SRSF8, SS18L2, SSBP4, SSH3, ST3GAL1, ST3GAL4, ST3GAL5, STAP2, STBD1, STK32A, STK36, STN1, STPG1, STRADA, STRC, STXBP2, SUFU, SULT1A1, SULT1A2, SULT1A3, SULT1C2, SULT1E1, SULT2A1, SUMF1, SUOX, SUPT20H, SV2C, SVIP, SWSAP1, SYNE4, SYNGR1, SYNGR2, SYT17, SYT8, SYTL1, SYTL2, SYTL4, SYTL5, SZT2, TAC3, TACC1, TADA3, TAS2R5, TBC1D1, TBC1D17, TBC1D3, TBC1D3B, TBC1D3C, TBC1D3H, TBC1D8, TBC1D9, TBCK, TBX1, TBX2, TBX3, TBX6, TCAIM, TCAP, TCEA2, TCEAL1, TCF21, TDRP, TEAD3, TEKT5, TEN1, TESC, TEX264, TFF1, TFF2, TGFBR3, TH, THAP3, THEM6, THRB, THYN1, TIA1, TINAGL1, TJP3, TLCD1, TLE2, TLE5, TLE6, TM7SF2, TMA7, TMBIM4, TMC4, TMC6, TMC7, TMCO4, TMEM125, TMEM129, TMEM134, TMEM135, TMEM150A, TMEM163, TMEM175, TMEM178A, TMEM184A, TMEM205, TMEM219, TMEM243, TMEM25, TMEM259, TMEM260, TMEM45B, TMEM47, TMEM50B, TMEM51, TMEM53, TMEM62, TMEM63A, TMEM74B, TMEM88, TMEM8B, TMEM94, TMEM97, TMPRSS2, TMT1A, TMUB1, TMUB2, TNFAIP2, TNFRSF14, TNFRSF21, TNK2, TNNC1, TNNI2, TNRC6A, TOB1, TOP2B, TOP3B, TOX3, TP53INP1, TPCN1, TPK1, TPPP2, TPRN, TRAF4, TRAK1, TRAPPC2, TRAPPC5, TRAPPC6A, TREX1, TRHDE, TRIM2, TRIM24, TRIM31, TRIM45, TRIM52, TRIM62, TRIM8, TRIOBP, TRIT1, TRMT2A, TRMT44, TRMU, TRNP1, TRPM4, TRPT1, TRPV1, TRPV6, TSEN2, TSGA10, TSLIG3C, TSNARE1, TSNAXIP1, TSPAN12, TSPAN14, TSPAN15, TSPAN31, TSPAN6, TSPAN8, TSPOAP1, TSPYL2, TSSK3, TST, TSTD1, TTC21A, TTC23L, TTC28, TTC39A, TTC8, TTLL1, TTLL3, TTR, TUBGCP6, TUSC2, TWF2, TXK, UBE2D4, UBL5, UBQLNL, UBXN10, UBXN11, UCP2, UFC1, UGGT2, UGT1A1, UGT1A6, UGT1A9, UGT2B15, UGT2B28, UGT2B7, ULK3, UNC5CL, UNC93B1, UPK1A, UPK2, UPK3A, UPK3B, UQCR10, UQCR11, UQCRQ, USHBP1, USP3, USP30, UVSSA, VCF2, VEGFA, VGLL1, VILL, VIPR1, VMAC, VPS28, VPS37B, VSIG10, VSIG2, VWA3A, VWA5B1, WBP1, WDR48, WDR5B, WDR6, WDR83, WDR83OS, WDR90, WDR97, WFDC1, WFDC13, WFS1, WHAMM, WNT7B, WSB1, WSCD2, YBEY, YDJC, YIPF2, YJEFN3, YJU2, YJU2B, YPEL1, YPEL3, ZBTB48, ZBTB49, ZBTB7C, ZBTB8B, ZC2HC1A, ZC2HC1C, ZC3H12B, ZC4H2, ZDHHC3, ZFHX3, ZFP14, ZFP2, ZFP62, ZFPM1, ZFTRAF1, ZG16B, ZGLP1, ZKSCAN7, ZMAT1, ZMAT5, ZMYND12, ZMYND8, ZNF10, ZNF100, ZNF107, ZNF124, ZNF14, ZNF140, ZNF141, ZNF155, ZNF160, ZNF175, ZNF177, ZNF19, ZNF195, ZNF20, ZNF211, ZNF219, ZNF222, ZNF223, ZNF224, ZNF226, ZNF230, ZNF233, ZNF239, ZNF248, ZNF251, ZNF253, ZNF254, ZNF266, ZNF285, ZNF296, ZNF3, ZNF302, ZNF32, ZNF320, ZNF333, ZNF33A, ZNF34, ZNF341, ZNF345, ZNF350, ZNF358, ZNF396, ZNF404, ZNF423, ZNF425, ZNF429, ZNF43, ZNF432, ZNF433, ZNF436, ZNF439, ZNF44, ZNF440, ZNF441, ZNF442, ZNF443, ZNF444, ZNF446, ZNF461, ZNF480, ZNF486, ZNF490, ZNF491, ZNF493, ZNF506, ZNF513, ZNF518A, ZNF524, ZNF528, ZNF529, ZNF540, ZNF546, ZNF547, ZNF552, ZNF554, ZNF557, ZNF558, ZNF559, ZNF561, ZNF563, ZNF564, ZNF565, ZNF566, ZNF571, ZNF577, ZNF579, ZNF580, ZNF586, ZNF587, ZNF600, ZNF605, ZNF606, ZNF610, ZNF613, ZNF615, ZNF620, ZNF621, ZNF627, ZNF630, ZNF652, ZNF662, ZNF675, ZNF680, ZNF681, ZNF682, ZNF69, ZNF692, ZNF700, ZNF708, ZNF709, ZNF711, ZNF737, ZNF738, ZNF763, ZNF768, ZNF77, ZNF774, ZNF780B, ZNF784, ZNF785, ZNF792, ZNF793, ZNF799, ZNF808, ZNF814, ZNF816, ZNF823, ZNF83, ZNF837, ZNF84, ZNF846, ZNF85, ZNF853, ZNF862, ZNF875, ZNF879, ZNF90, ZNF91, ZNF93, ZSCAN16, ZSCAN2, ZSCAN9
